Gene lists read by software from the paper's tables and supplementary files (Rummagene). Names were converted to human gene symbols, whatever the organism studied; row order is not kept.

Genes (723): SLC38A5, ORC1, ZC3H10, PNMA2, C5AR1, SAMD4A, COA8, ZNF367, ZNF140, RAD51, DEPDC1B, CDC6, PGBD5, SKA2, TM9SF1, TMEM176B, TAF1C, TMIGD2, TJP2, PSIP1, OST4, EYA4, EGR1, MSANTD3, MTMR10, PBK, ZFHX3, TP53I3, MCM4, IL32, CENPK, KNTC1, PDE2A, BRIP1, PAQR3, RGS16, TREML2, CKAP2, LIMK2, ITGB8, MCM7, RNASE6, CYTL1, CHI3L2, C11orf21, SUSD3, CENPF, NCAPD2, CCDC9B, HSD11B1, CIT, MCOLN2, CCL20, UHRF1, DUSP4, HSD3B7, JAG2, KIF15, CENPM, TPRG1, ADAMTS15, ZNF704, KIF14, RAD54L, FANCA, C21orf58, NUP210, IDO1, HACD3, MLC1, TMEM171, RACGAP1, CEP55, TRIP13, NOD1, TLR4, ITPR2, LYPD5, KIFC1, IGSF6, CENPL, IL21R, IFI27, RFC3, STIL, PIK3R6, TGFB1I1, MS4A14, AIRE, C5AR2, ZNF836, JUN, CDC20, GADD45A, PLA2G4A, PIK3AP1, SLAMF9, TRIM69, HAMP, XYLT1, PHACTR1, SMOX, ATF3, UBE2T, DPM3, CHRNE, DDIT4L, RBL1, ADD2, TCHH, TIFAB, PELI1, HELLS, H1-2, PTAFR, FCHSD1, SMAD3, PER3, LRP11, RGS1, PCSK6, CBFA2T3, IL1B, HESX1, TSPAN6, HPSE, GAS7, TMEM176A, P2RY13, NR1D2, RYR1, TRAK1, MMP8, PLK1, ADORA3, TTK, RAD51AP1, FSCN1, JADE2, APP, SEMA5A, RUFY3, CTNNAL1, SGSM1, GPAT3, FANCG, RFC4, PDGFRL, CCNB1, TOP2A, SSX2IP, SKA3, PECAM1, NEXMIF, CIPC, CD55, FAM13A, JMJD7, SAPCD2, HERPUD1, TIPE3, SH3BP5, PRC1, ERCC1, FAM111B, MARCKS, BCOR, EIF4B, PLAUR, INCENP, RTN4RL1, TMEM201, CDCA8, CENPE, CCL4, DIPK2A, PRSS53, AOAH, CES1, RUMY4, TPX2, CCNA2, CDCA2, BAG2, HIVEP3, TMEM63C, SLC25A25, MCM3, SHCBP1, STK32B, CYSLTR1, UBE2C, TROAP, NEIL3, SLC7A11, KIF22, PDGFB, MGAM, SPOCD1, TCF7, CD52, CORO1C, GPR141, CPED1, GGH, RTTN, C1GALT1C1, TMEM229B, NCAPD3, CD300LB, CCDC34, CCDC150, CDCP1, BORCS5, ESCO2, POLE2, TYMS, H2AZ1, GAMT, LGALS3BP, SELENOP, PID1, TFDP1, PLEKHA5, SRGAP3, RFC5, RAB1A, TNFRSF8, DAPP1, ULBP1, AGRN, KANK2, LIPG, BUB1, ARHGEF3, HPDL, LAMB3, ZNF697, CXCL12, GPATCH2L, USP53, SLC25A10, IDS, TIMP3, KDM6B, METRNL, IRGQ, VKORC1, NDEL1, C4orf46, WEE1, VIM, SASS6, TESC, ASPM, IFNLR1, CDKN3, NCAPG2, BRME1, SLC16A1, FYB1, ACSM5, NCF1, SYTL3, FABP4, UBE2M, HYI, KANSL1L, GOLGA6L9, ZMYND8, H2BC12, SYCP2, MPEG1, ANPEP, CD180, LRRC4, DIAPH3, MCM6, OLR1, SEL1L3, EPOP, KRT10, MVB12A, ARID5B, SRPX2, VEGFA, NEURL1B, PPP1R3B, SLIT2, ST3GAL2, HJURP, SLC6A8, APOL3, CCL7, MS4A6A, MEF2C, PTGES3L-AARSD1, RRM2, PDP1, PTPN13, KIF20B, ARPC4, NSD2, TK1, BRINP2, FOS, CNIH4, CMYA5, RAD54B, SUCNR1, CD226, PCNA, SLC27A3, ZWINT, SETBP1, FANCI, CNTNAP2, FOSL2, SRGAP2B, MYO1D, CDKN2C, RTL5, DCSTAMP, RMI2, CHEK1, KIF2C, POLE, INPP5D, NDC1, PDGFA, C17orf107, KANK1, KIF24, STMN1, TICRR, ADGRE1, CLEC5A, ATF4, STK38L, CDCA5, WDHD1, HS3ST2, GINS1, UNG, MAPK10, MYCL, HERC5, NT5E, ITGB3, TNFSF13B, ORC6, PSTPIP2, SPN, PAICS, RARG, MYADM, MBOAT2, RECQL4, CHAF1B, NEMP2, LDHD, NUF2, PRKAR1A, MYO1G, ALOX5AP, SACK1H, CACYBP, TGM2, RFLNB, IER3, MCM10, PCGF2, AIF1, RAI14, SLFN13, TMEM106C, NOL4L, E2F2, LST1, TLR7, SNX27, CD300H, ALDH1A2, PARP10, PLK4, LIG1, GNG12, SYNE2, C1QTNF5, BIRC2, GLDN, POLQ, ARID5A, HLX, CCNG1, RAB6C, CLEC19A, ANOS1, LOC128031837, OIP5, MAD2L1, DACT1, ZNF33A, PCDHAC2, ZNF74, CTSC, ASF1B, FEN1, MMD, CBLL1, MTFP1, CENPA, S100A12, LYNX1, IL1R1, SIGLEC10, MCM2, ST20-MTHFS, XBP1, SLC1A5, ATF7IP, BRD3OS, CLSPN, LYPD1, POC1A, CKS2, LY86, GPD1L, HDAC9, AURKB, ATAD2, ECT2, JAK3, SEMA3C, RGL1, SOX12, ZNG1F, CD48, CEP152, MATK, RAMACL, ERCC6L, JUP, SLF1, LY75, CKS1B, HBEGF, DLGAP5, IL4I1, NCAPG, PDE4D, ARSG, IRAG2, TMEM37, APOBEC3B, SELENBP1, TDO2, HMMR, MAN2A2, KNL1, SLC11A1, CREB3L2, CYP2S1, FFAR4, HASPIN, CCNB2, KIF4A, BRCA2, MOB3B, PTTG1, CD93, POLH, CLEC17A, CLDN1, ITPR3, MTR, NDRG4, CCL3, ACOX2, MCM8, CHRNA5, CIP2A, FOXRED2, TMEM158, CENPI, C1QA, NDE1, SMC4, TNFRSF12A, NEK2, CSF1, ITPRIPL1, THBD, CKAP2L, MXD3, TLR8, ERVK3-1, WDR62, CDC45, SFMBT2, HCRTR1, NFKBID, PPP1R15A, PSENEN, BRCA1, SHC1, ZNF681, CX3CR1, MNDA, PKMYT1, CCNE2, CD83, GMNN, DPYSL2, IGFBP4, NUP50, DENND11, CRYBB1, RNF157, FABP5, B3GNT5, KLF11, PPP1R35, CD300E, COL5A1, CD300LF, LAT, CDCA7, MAP4K1, HAUS8, EZH2, SLC5A3, SMIM24, SPC25, CREM, EDA2R, NCKAP1, NLGN4Y, KLHDC8B, DYNC2I2, TBC1D2, CD109, CYRIA, SPAG5, MYBL2, SLC4A8, DYNLT5, NDC80, GBP4, CD38, ENC1, EME1, TREM1, ADAP2, PLAU, BARD1, PRR11, SDC2, PPP1R3G, DTL, NR4A1, CCR5, CCNF, ADA2, PTS, PCLAF, DNAJC27, SELPLG, ARMH1, PDCD1, CENPU, KIF20A, REXO5, PRKACB, PPP1R1A, SPIN4, QPRT, PER1, BLM, P2RY11, CACNA1F, TDRD6, ABHD10, MYD88, KREMEN1, ULBP2, OTUD1, SKA1, SGO1, YTHDF2, MPHOSPH9, TACC3, COPZ1, CHRNA1, H2AX, PAPSS2, ARPC4-TTLL3, MAN1C1, E2F8, PPAT, MAPRE2, LRRC20, CBS, TMEM97, ZNF579, ATAD5, CNIH3, SAMD9L, SLC6A12, GABRA3, HMOX1, DUSP8, KIF11, PTPRO, CNOT12, EXO1, HDHD2, PPFIBP1, CBX1, ITPKC, SLC16A10, BACH2, PIMREG, ACTMAP, PDCD1LG2, TXNDC16, GRIN3A, CCP110, STX1A, SPC24, NR4A3, YBEY, PNP, FGL2, SLAMF7, RPL17-C18orf32, FBXO5, ETS2, CCDC24, MILR1, CDK1, SMC2, FAM187A, LMNB1, UNC5B, RHOC, EGR3, PRIM1, CENPN, MKI67, TNC, NCAPH, KIF18B, SIGLEC8, WDR76, MYBL1, CASP1, ABAT, GBP2, CREB5, CDC25A, BST1, EMID1, SLC25A23, KIF23, ABCB6, CD40, C9orf40, MID1IP1, TIMELESS, CSPG4, SHC3, BMP6, GTSE1, FGFRL1, IFI6, NDUFA5, FANCD2, MARCO, ANLN, ZNF385A, KLHL41, BUB1B, MACC1, E2F1, CCNE1, CDT1, MCC, MICALL2, FOXM1, SH3PXD2A, HAVCR1, GINS2, DDX11, ESPL1, RRM1, C1orf21, HTRA1, REEP1, RHOB, CYBB, ZSCAN21, CENPW, UPP1, GAS2L1, ZNF580, CDIP1, DBP, SLC9A9, DEPDC1, MELK, NUSAP1, E2F7, CDCA3, CKB, TSPAN4, CASP5, MAMLD1, NAT9, DNA2, GPR183, AQP9, MAP1A
Column: 12979_2022_289_MOESM6_ESM.xlsx-DEG_DESeq2-Supplementary_Table_5_Differentially_expressed_genes_CSF_treated_microglia_vs_PBS_treated_microglia
Caption: markers of neurons (MAP 2, NCAM1), astrocytes (GFAP, ALDH1L1), oligodendrocytes (APC, PLP1), endothelial cells (CLDN**5**)  Additional file 6: Supplementary Table 5. Differentially expressed genes (CSF treated microglia vs PBS treated microglia)

Genes (724): ACTMAP, CCDC24, GPR141, MCC, FOXM1, ABHD10, UBE2C, MAP1A, ARHGEF3, FAM187A, CD40, PHACTR1, BUB1B, BLM, RAD51AP1, CHRNA5, CENPL, DDIT4L, LST1, EPOP, ABCB6, TP53I3, PAPSS2, DEPDC1, CDK1, NEIL3, CKAP2L, CENPN, GBP4, SLC38A5, RRM1, PDGFRL, ERVK3-1, LY75, RMI2, MPHOSPH9, GBP2, RGL1, KNL1, ORC1, EIF4B, ZNF836, KANK2, NUF2, CSPG4, ZNF697, TIMP3, IL1R1, GADD45A, DYNLT5, TRAK1, CDIP1, ZNG1F, HCRTR1, S100A12, GPD1L, DNAJC27, ITPR2, YTHDF2, KIF4A, DUSP4, SLC16A10, NOL4L, KNTC1, SLAMF9, CCNG1, TMEM171, UBE2M, USP53, CCNB1, IFNLR1, GOLGA6L9, NR1D2, HELLS, CCNB2, QPRT, FOXRED2, SELENOP, C11orf21, CHEK1, JMJD7, KIF22, CBLL1, ALOX5AP, PSTPIP2, CMYA5, KRT10, H2BC12, FCHSD1, CD83, SPN, GPR183, CORO1C, ATAD5, CCNE2, SPC25, RAD54B, FOS, MKI67, C1QA, SHCBP1, NUSAP1, ANPEP, PRIM1, CDT1, LIPG, CDC6, CENPW, JUP, TDO2, FANCA, RTL5, HLX, CREB3L2, DNA2, RRM2, SGSM1, TMEM63C, ZNF385A, NEMP2, BAG2, MAN2A2, MXD3, DUSP8, CLEC17A, RECQL4, LDHD, DDX11, RUMY4, OIP5, HACD3, NSD2, RHOB, MYBL1, GPATCH2L, EZH2, CENPK, ACOX2, MYCL, PRC1, CES1, PLK4, CD226, SAMD4A, H2AZ1, SLC9A9, CCNE1, CLEC19A, KLF11, FYB1, KREMEN1, SLC27A3, RFC5, HSD11B1, CKB, CREM, GINS1, NDRG4, TCHH, REXO5, CNTNAP2, H1-2, PDCD1, ITPR3, KIF2C, GINS2, YBEY, CLEC5A, MCM7, NCAPD3, ZNF681, CBFA2T3, CCL7, CX3CR1, ACSM5, SELPLG, INPP5D, GTSE1, ZNF33A, SIGLEC10, CDCP1, TSPAN6, CDC25A, ECT2, DAPP1, CCR5, ZNF367, PCSK6, TNFRSF12A, BMP6, ARSG, ADD2, PPFIBP1, ADA2, ESPL1, TBC1D2, CD55, SSX2IP, ADAMTS15, GLDN, SUSD3, HYI, FABP5, ATF7IP, C17orf107, RTN4RL1, ITGB8, CDCA8, SLFN13, NUP50, NEURL1B, KIF20A, ITGB3, CD180, VEGFA, PLK1, THBD, NFKBID, MICALL2, MCOLN2, CACNA1F, PNP, MYO1D, MARCKS, NAT9, GMNN, SPAG5, TYMS, PLAU, RBL1, SRGAP2B, CREB5, LRRC4, UNC5B, CCL20, CENPI, SEL1L3, SRGAP3, SLC6A8, PDCD1LG2, NCAPD2, BRCA1, SPOCD1, SLC1A5, CD300LB, ARPC4-TTLL3, RAD51, CASP5, TSPAN4, OLR1, CD52, JAG2, C5AR1, PPP1R1A, HDAC9, ZNF579, DIPK2A, TMEM37, SLF1, TMEM158, NDEL1, HAUS8, PECAM1, SDC2, ULBP2, HSD3B7, C1orf21, TAF1C, KIF18B, CSF1, IRAG2, FBXO5, EGR3, PIK3R6, KIFC1, ATAD2, UBE2T, TCF7, SYNE2, FCGR2C, PPP1R35, SLC7A11, MCM6, CCL4, MYADM, ABAT, PDE2A, NCKAP1, PLEKHA5, RHOC, CD300E, WDR76, PER3, VIM, CEP152, NDE1, MAD2L1, NT5E, CENPM, IFI6, CACYBP, NCAPH, CKAP2, IRGQ, MCM8, ZC3H10, TM9SF1, MAP4K1, RFC3, TK1, HTRA1, NDC1, FGL2, SLC25A25, CYP2S1, SAPCD2, DENND11, RGS16, ZNF74, CENPF, DYNC2I2, TOP2A, PKMYT1, CDCA5, POLE2, CENPU, POLQ, IER3, MYO1G, CYBB, NDUFA5, FAM13A, HBEGF, DPYSL2, DTL, TIMELESS, IGSF6, TNFRSF8, TPRG1, LIMK2, SELENBP1, TNFSF13B, PPP1R3B, APOL3, EYA4, ZSCAN21, ERCC1, PTS, ARPC4, RAI14, GAMT, BRME1, HAMP, PAQR3, LMNB1, SLC5A3, TJP2, BUB1, RAB6C, PLAUR, BRCA2, KIF23, JAK3, SFMBT2, MACC1, LYNX1, NEK2, NR4A3, SH3PXD2A, GABRA3, SLAMF7, SYTL3, TROAP, C1QTNF5, BRD3OS, PCNA, EME1, PARP10, RYR1, AOAH, PNMA2, CCL3, ENC1, POLE, CLDN1, C21orf58, IL32, PGBD5, MARCO, CTNNAL1, LYPD5, SOX12, TICRR, MNDA, ETS2, AQP9, CYTL1, KIF11, ULBP1, ANOS1, RAMACL, FGFRL1, NLGN4Y, GGH, CPED1, MEF2C, KANSL1L, HIVEP3, RTTN, SETBP1, MOB3B, RNF157, MCM10, ATF4, SLC4A8, HASPIN, SAMD9L, MELK, MS4A6A, MAPRE2, PCGF2, SKA3, MLC1, DEPDC1B, CYRIA, CCDC150, SEMA3C, TTK, VKORC1, CCP110, CKS2, CDKN2C, ADGRE1, ARMH1, CD300H, STMN1, CD93, SLC11A1, CDCA3, HERC5, SKA2, PTAFR, HESX1, ERCC6L, FSCN1, GRIN3A, EDA2R, LYPD1, FANCD2, E2F7, SLC6A12, REEP1, MVB12A, TESC, P2RY13, SLIT2, DBP, SMC2, TXNDC16, TGFB1I1, PER1, E2F1, IGFBP4, PCLAF, CXCL12, PIMREG, TLR7, SLC16A1, OST4, PSENEN, MPEG1, C5AR2, SEMA5A, GPAT3, APP, CDCA7, PDGFA, CHRNA1, RAD54L, PPP1R15A, SPIN4, SRPX2, HERPUD1, GAS2L1, ALDH1A2, EGR1, SMOX, ZNF140, KIF20B, CASP1, CNIH4, ZNF704, PID1, TLR4, DCSTAMP, MSANTD3, LY86, KLHDC8B, FANCI, MATK, PSIP1, NR4A1, CDC45, SPC24, NCAPG, PIK3AP1, CBS, ATF3, TRIP13, IL21R, AURKB, SNX27, FAM111B, PDE4D, CYSLTR1, POC1A, MCM4, PAICS, SASS6, METRNL, GAS7, BIRC2, HPDL, SGO1, C9orf40, FANCG, APOBEC3B, PRKAR1A, CD38, MMP8, MYBL2, RFC4, LRRC20, E2F8, KIF15, CCNF, MTR, CNIH3, PBK, IL1B, TMEM201, ZFHX3, DLGAP5, BRINP2, RARG, C4orf46, HDHD2, LAT, CENPE, PPP1R3G, ARID5B, H2AX, CEP55, CCNA2, LGALS3BP, IDO1, HPSE, MAMLD1, DPM3, CRYBB1, SHC1, SLC25A23, NDC80, TMIGD2, NCF1, NOD1, ZWINT, IDS, HJURP, CHAF1B, P2RY11, UHRF1, STX1A, RNASE6, BACH2, JADE2, CHI3L2, MBOAT2, SHC3, KLHL41, ORC6, TDRD6, ITPRIPL1, NEXMIF, PCDHAC2, SMC4, TMEM176A, PLA2G4A, TNC, PRSS53, POLH, KANK1, DACT1, RUFY3, ST3GAL2, BORCS5, TGM2, RFLNB, CD300LF, PTPN13, SIGLEC8, MAPK10, MAN1C1, PTTG1, HAVCR1, SH3BP5, HMMR, COL5A1, ASF1B, PTGES3L-AARSD1, MMD, CBX1, FFAR4, FOSL2, GNG12, BST1, MILR1, RAB1A, TIPE3, DIAPH3, EMID1, MTFP1, SMIM24, CTSC, CD109, SUCNR1, STIL, ZNF580, NCAPG2, TREM1, JUN, TREML2, ESCO2, SKA1, UPP1, WDHD1, INCENP, TIFAB, KIF24, CIT, PPAT, BARD1, ASPM, MTMR10, IFI27, PDGFB, CIP2A, ADORA3, STK38L, LIG1, TFDP1, COPZ1, ANLN, KIF14, CDKN3, RPL17-C18orf32, MCM3, MS4A14, AGRN, TPX2, SMAD3, TMEM106C, WEE1, TACC3, ARID5A, FABP4, KDM6B, ADAP2, CLSPN, PELI1, ITPKC, AIF1, DHFR, PRR11, TRIM69, STK32B, PTPRO, B3GNT5, LRP11, EXO1, ZMYND8, TLR8, COA8, XBP1, SYCP2, PDP1, MID1IP1, CDCA2, CCDC9B, CHRNE, TMEM229B, AIRE, NUP210, E2F2, ST20-MTHFS, UNG, CDC20, RACGAP1, HS3ST2, MCM2, HMOX1, TMEM176B, CENPA, CD48, BCOR, SLC25A10, XYLT1, WDR62, BRIP1, MGAM, CNOT12, CKS1B, OTUD1, C1GALT1C1, SACK1H, LAMB3, RGS1, IL4I1, PRKACB, TMEM97, FEN1, MYD88, CCDC34, CIPC
Column: 12979_2022_289_MOESM6_ESM.xlsx-DEG_DESeq2-Unnamed_7

Paper: PMC9310471
